Paper: PMC4539581
Gene lists read by software from the paper's tables and supplementary files (Rummagene). Names were converted to human gene symbols, whatever the organism studied; row order is not kept.

Column: NIHMS62818-supplement-supptable3.xlsx-qPCR_primers-Target
Caption: reactions. Each experimental repeat was run in triplicate. Primer sequences can be found in **Supplementary Table 3**
Genes (22): AFG3L2 ATG16L1 CLPP CLPX DNAJA3 DNAJB9 ENDOG GLS2 HMOX1 HSPA5 HSPA9 HSPD1 HSPE1 HTRA2 LONP1 PMPCB RPL19 SOD2 SPG7 TIMM22 WWOX YME1L1
